Paper: PMC2795959
Source: Rummagene, which extracts columns of genes from supplementary tables. Genes are given as human symbols even where the study used another organism, and not in the table's order.

Column: 1753-6561-3-S7-S59.nxml--SNPs_from_group
Caption: Results of the concordance estimation are summarized in Table **2**  Concordance of calling algorithmsp1p2p3p4p5p6p7
Genes (3): EXOSC2 EXOSC10 EXOSC9
